Gene lists read by software from the paper's tables and supplementary files (Rummagene). Names were converted to human gene symbols, whatever the organism studied; row order is not kept.

Genes (10): RPE SEC14L1 PLCB3 PINX1 SRP68 RPS3A RPL8 CNOT9 MRS2 CAD
Column: GR2022-5896296.nxml--Gene_ID; GR2022-5896296.nxml--Gene_name
Caption: 1(e) and 1(f), and the top 5 DEmRNAs of them are also shown in **Table 3**  Top 5 increased and decreased DEmRNAsSEC14L1CNOT9RPL8PLCB3RPS3ACADSRP68MRS2RPEPINX1

Paper: PMC9489404
